Paper: PMC8604730 (part 3 of 3)
Source: Rummagene, which extracts columns of genes from supplementary tables. Genes are given as human symbols even where the study used another organism, and not in the table's order.

Column: 41591_2021_1520_MOESM11_ESM.xlsx-ILbeta_vs_unstimulated_3h-Unnamed_1
Caption: the cell population demonstrating the strongest IL-1 response signature (Fig. 6b; see Supplementary Table **9**)  Differentially regulated genes in IL-1β-stimulated intestinal fibroblasts
Genes (1731): AASDH, ABCA1, ABCF1, ABHD10, ABHD17C, ABHD4, ABI1, ABI3, ABL2, ABTB2, ACAD8, ACAT2, ACE, ACHE, ACKR3, ACO1, ACOX1, ACSL1, ACSL3, ACSL4, ACTL10, ACVR2A, ADAM17, ADAMTS1, ADAMTS5, ADAMTS8, ADD3, ADM2, ADO, ADORA1, ADORA2A, ADORA2B, ADRB2, ADSS2, AFAP1L1, AFG2B, AFTPH, AGAP3, AGGF1, AHR, AIRIM, AJUBA, AK4, AKAP19, AKIRIN1, AKIRIN2, AKR1B15, AKR1C1, AKR1C2, AKR1C3, AKT3, ALAS1, ALCAM, ALDH1B1, ALG2, ALPK2, AMD1, AMIGO2, AMMECR1L, AMPD3, ANGPTL4, ANKH, ANKK1, ANKLE2, ANKMY2, ANKRD12, ANKRD13D, ANKRD28, ANKRD34A, ANKRD36, ANKRD55, ANKS3, ANKZF1, ANO7, ANXA5, AOPEP, APC, APOL6, APOLD1, APOO, APPBP2, ARC, ARFGAP3, ARHGAP11A, ARHGAP18, ARHGAP20, ARHGAP22, ARHGAP23, ARHGAP29, ARHGAP31, ARHGAP4, ARHGEF37, ARK2N, ARL17B, ARL4A, ARL4AP5, ARL4C, ARL4D, ARL5B, ARMC7, ARMCX6, ARRDC2, ARRDC3, ARSJ, ASB1, ASB13, ASB6, ATAD2B, ATF3, ATF5, ATF6B, ATG101, ATOH7, ATOH8, ATOSA, ATP2B1, ATP6V1C1, ATP8B1, ATXN1, AURKA, AVPI1, AZIN1, B3GNT2, B3GNT5, B4GALT1, B4GALT5, B4GAT1, BACH1, BAG2, BAG4, BAHCC1, BANP, BAZ1A, BAZ2B, BBC3, BCAR3, BCL10, BCL2A1, BCL3, BCL6, BCL7A, BCOR, BDKRB1, BDKRB2, BDP1, BEST1, BET1L, BHLHE41, BICDL1, BID, BIRC2, BIRC3, BLCAP, BLOC1S2, BLOC1S4, BMAL2, BMF, BMP2, BMP4, BNIP2, BNIP3, BORA, BORCS6, BPGM, BRCA1, BSDC1, BTBD19, BTBD3, BTG1, BTG3, BTN2A1, BTN2A2, BTN3A2, BTN3A3, C11orf24, C11orf68, C11orf96, C14orf132, C15orf61, C1QTNF1, C1QTNF9B, C1orf21, C1orf52, C1orf54, C21orf91, C2orf42, C3AR1, C3orf18, C3orf38, C3orf52, C6orf141, CA12, CA5B, CACNB1, CALCOCO2, CALHM2, CAMKK1, CAPN10, CAPN7, CARD19, CARD6, CARHSP1, CASP3, CASP7, CASS4, CASTOR1, CAV1, CAVIN2, CBFA2T2, CBFB, CBR3, CBX4, CBX8, CCDC102B, CCDC117, CCDC137, CCDC180, CCDC186, CCDC28B, CCDC50, CCDC71L, CCDC8, CCDC82, CCL11, CCL2, CCL20, CCL4, CCL4L2, CCL5, CCL7, CCN4, CCND3, CCNF, CCNL1, CCSER2, CCT3, CCT6A, CD177, CD274, CD34, CD44, CD55, CD58, CD69, CD82, CD83, CDAN1, CDC14A, CDC37, CDC42EP3, CDC50B, CDCA3, CDCA8, CDK17, CDK2AP2, CDK6, CDKN2B, CDPF1, CDYL, CEBPB, CEBPD, CEBPG, CEP152, CEP295, CEP350, CEP43, CEP85, CEP85L, CES1, CFB, CFH, CFLAR, CH25H, CHCHD7, CHD2, CHD8, CHD9, CHIC2, CHMP1B, CIART, CINP, CIPC, CITED2, CKB, CKS2, CLBA1, CLDN1, CLDN14, CLDND1, CLIC4, CLK1, CLOCK, CLPX, CMKLR1, CMTR2, CMYA5, CNIH3, CNN3, CNPPD1, CNST, COA7, COG2, COG8, COL27A1, COL6A6, COP1, COQ10B, COX6B2, COXFA4L3, CPAP, CPNE8, CPSF4, CRCP, CREB3, CREB5, CREBZF, CRKL, CSF1, CSF2, CSF3, CSNK1G1, CSRNP2, CSTF1, CTH, CTNNAL1, CTSS, CX3CL1, CXCL1, CXCL2, CXCL3, CXCL5, CXCL6, CXCL8, CYBA, CYLD, CYP24A1, CYP27B1, CYP51A1, CYTH2, DAAM1, DACT1, DACT3, DAPK2, DAXX, DBF4, DCAF5, DCAF6, DCBLD2, DCLRE1C, DCP1A, DCP1B, DCP2, DCPH1, DCUN1D1, DCUN1D2, DDI1, DDI2, DDIT4, DDX21, DDX5, DDX52, DDX60L, DENND2A, DENND4A, DENND5A, DEPDC7, DEPP1, DGAT2, DGKI, DGKQ, DHRS13, DIAPH2, DICER1, DIO2, DKK1, DLC1, DLG1, DMRT3, DMXL2, DNAAF2, DNAJA1, DNAJB4, DNAJB5, DNAJB6, DNAJB9, DNAJC28, DNASE1, DNM1L, DNTTIP2, DOK1, DOK4, DOT1L, DPP4, DRAM1, DSE, DTX2, DTX4, DUOX1, DUSP1, DUSP10, DUSP16, DUSP5, DUSP8, DYRK3, E2F7, EAF1, EARS2, EBI3, EBLN2, EDN1, EDNRA, EEPD1, EFHD2, EFNA1, EFNB1, EGFR, EGR1, EGR2, EGR3, EGR4, EHD1, EHD4, EIF1, EIF1B, EIF4E, EIF4EBP2, EIF4G2, ELAVL1, ELF2, ELF3, ELF4, ELFN1, ELK3, ELL2, ELOVL2, ELOVL7, ELP3, EMC8, EML4, EMP3, ENO4, EOLA2, EPB41L4B, EPG5, EPHA4, EPHB1, EPHB3, ERCC6, ERN1, ERRFI1, ERVMER34-1, ESPL1, ETAA1, ETF1, ETS1, ETS2, ETV3, ETV5, EVA1A, EXD2, EXOC3L4, EXT1, F2R, F2RL1, F2RL2, F3, FABP3, FAM110B, FAM117B, FAM120AOS, FAM177B, FAM217B, FAM229B, FAM43A, FANCM, FAP, FAS, FASTKD5, FAXDC2, FBXL8, FBXO10, FBXO30, FBXO32, FBXO42, FCMR, FDX1, FEM1C, FERMT2, FGD4, FGF10, FGF2, FGF5, FGF7, FHIP1A, FHL2, FHOD1, FIGN, FILIP1L, FKBP1A, FKBP5, FLVCR2, FMNL3, FNDC3B, FNIP2, FOCAD, FOS, FOSL1, FOSL2, FOXL1, FRAT1, FRMD6, FTH1, FUNDC2, FZD2, FZD4, FZD6, G0S2, G2E3, G3BP1, GAB1, GABPB1, GABRB3, GABRE, GADD45B, GALNT4, GAS7, GATA6, GBP1, GBP2, GBP3, GCH1, GCLM, GCNT1, GCNT4, GEM, GEMIN4, GFPT2, GFUS, GGTA1, GINM1, GJA1, GJB2, GJC1, GLIPR2, GLIS2, GLIS3, GLRX5, GNA15, GNAI1, GNAI3, GNB3, GNG2, GNPNAT1, GOLGA4, GOLPH3, GORAB, GPAM, GPANK1, GPAT3, GPAT4, GPBP1, GPC4, GPR176, GPR20, GPR37L1, GPR63, GPR84, GPRC5A, GPRC5B, GRAMD2B, GRB14, GRHL3, GRIK1, GSAP, GSK3B, GTF2E1, GTPBP2, GTPBP4, GUCY1B1, GZF1, H2AX, H2BC21, H3C1, H3C10, HAND2, HASPIN, HBEGF, HDAC1, HDAC7, HDAC9, HDX, HEATR6, HECW2, HELZ2, HERC3, HES1, HEY1, HEYL, HHEX, HIC1, HIF1A, HILPDA, HINT3, HIP1, HIVEP1, HIVEP2, HIVEP3, HJURP, HLA-B, HLA-E, HLX, HMGB2, HMOX2, HNF1B, HNRNPC, HNRNPU, HOMER1, HOXA1, HOXA10, HOXA11, HOXA3, HOXA9, HOXB3, HOXB6, HPS6, HRH1, HS3ST3B1, HS6ST1, HSD11B1, HSPA1A, HSPA1B, HSPA4L, HSPA9, HSPB8, HYCC1, HYCC2, HYLS1, ICAM1, ID1, ID2, ID3, ID4, IER3, IER5, IFIT5, IFNAR1, IFNAR2, IFNB1, IFNGR1, IFNGR2, IGIP, IL10RB, IL12A, IL15, IL16, IL18R1, IL1A, IL1B, IL1RN, IL20, IL23A, IL27RA, IL32, IL33, IL34, IL6, IL6R, IL7, IL7R, IMP3, INCENP, ING1, ING2, ING4, ING5, INHBA, INKA1, INKA2, INO80, INO80C, INO80D, INPP1, INPP5B, INPP5E, INSIG1, INTS14, INTS6, IRAG1, IRAK1, IRAK2, IRAK3, IRF1, IRF2, IRF2BP2, IRGQ, ISG20, ISL2, ISOC2, ITFG2, ITGA2, ITGA3, ITGAE, ITGB5, ITPRID2, ITSN2, JADE1, JADE2, JADE3, JAK1, JAK2, JAM2, JCAD, JUN, JUNB, KANK1, KANSL1, KANTR, KAT14, KAT6B, KATNA1, KATNAL1, KBTBD2, KBTBD7, KCMF1, KCNJ2, KCNK6, KCTD15, KCTD2, KCTD21, KCTD6, KCTD7, KDM3A, KDM4A, KDM5B, KDM6B, KDM8, KIF18B, KIF1B, KIF21A, KIFBP, KIT, KITLG, KLF10, KLF16, KLF3, KLF5, KLF6, KLF9, KLHDC8B, KLHL5, KLHL7, KMT5C, KPNA2, KPNA7, KRT18, KRTAP1-5, KYNU, LACC1, LAMC2, LARP4, LARP6, LATS1, LBH, LBHD1, LCOR, LDAF1, LDB1, LEAP2, LEO1, LEPROTL1, LETM2, LHFPL2, LIF, LIMA1, LIMD2, LIMS1, LIN54, LIN9, LIPG, LITAF, LMCD1, LMLN, LMOD1, LONRF3, LOX, LOXL1, LPAR1, LPCAT4, LRBA, LRCH1, LRIG3, LRP12, LRP1B, LRP4, LRRC1, LRRC37A2, LRRC49, LRRC8C, LRRFIP1, LRRN2, LTB, LUC7L2, LURAP1L, LUZP1, LYN, LYPD3, LYRM4, LZTS1, LZTS2, MACIR, MACO1, MACROH2A2, MAD2L2, MAFF, MAFG, MAFK, MAGEH1, MAML2, MANBA, MAP1A, MAP2K2, MAP2K3, MAP3K1, MAP3K4, MAP3K5, MAP3K8, MAP7D1, MAPK14, MAPK1IP1L, MAPK6, MAPK7, MARCHF3, MARCHF7, MARCKSL1, MARK2, MARS2, MASTL, MAT2A, MATR3, MBLAC2, MCAT, MCC, MCL1, MCM7, MCM8, MCM9, MCMBP, MCTP1, MCUR1, ME1, MED17, MED18, MEF2A, MEIS1, MEIS2, MEOX1, METTL1, METTL13, METTL21A, MFHAS1, MFSD2A, MGLL, MICAL3, MICALL1, MICB, MID1IP1, MIDEAS, MIDN, MINDY2, MINDY3, MIS18A, MIS18BP1, MLXIP, MMADHC, MMP1, MMP10, MMP12, MMP13, MMP3, MN1, MNT, MOB3B, MOB3C, MOCS1, MOGS, MON1A, MORC3, MPV17L2, MPZL1, MRAS, MRFAP1L1, MRPL43, MRPS24, MRPS26, MRPS6, MSANTD3, MSANTD4, MSC, MT1E, MT2A, MTCL1, MTF1, MTFP1, MTHFD2, MTM1, MTMR2, MTMR4, MTRFR, MTSS1, MTSS2, MUSK, MXD1, MXD4, MYB, MYC, MYO10, MYPN, N4BP2L1, NAB1, NAMPT, NANP, NAPEPLD, NAT9, NAV1, NAV2, NAV3, NBN, NBPF10, NBPF19, NBPF9, NCAPG, NCEH1, NCK1, NCOA4, NCOA7, NCR3LG1, NDC1, NDUFAF4, NECAP1, NECAP2, NEDD4, NEK6, NEK7, NEURL1B, NFATC1, NFATC3, NFE2, NFE2L2, NFIL3, NFKB1, NFKB2, NFKBIA, NFKBIB, NFKBID, NFKBIE, NFKBIZ, NFRKB, NFX1, NFXL1, NGF, NHERF2, NHLRC1, NHLRC3, NIBAN1, NIBAN2, NIFK, NINJ1, NKIRAS1, NKPD1, NKX2-3, NKX3-1, NLE1, NLRP1, NMB, NMI, NNMT, NNT, NOC3L, NOCT, NOD1, NOD2, NOP2, NOP53, NOP9, NPAS2, NR2F1, NR2F6, NR3C1, NR4A3, NR5A2, NRIP2, NRIP3, NRP2, NSD3, NSUN5, NSUN7, NUAK1, NUAK2, NUB1, NUDT12, NUMB, NUP50, NUP54, NUP58, NUP62, NXT2, OAZ2, OGA, OGFR, OGFRL1, OLR1, OPTN, ORAI3, OSER1, OSGIN2, OSR1, OSR2, OTUD4, OTUD6B, OXSM, OXTR, P2RX4, P2RX7, P4HA2, PAG1, PAIP1, PALB2, PALLD, PALM2AKAP2, PALMD, PANK2, PANX1, PARP14, PARP16, PATL1, PATZ1, PBDC1, PCDH18, PCDHA10, PCNX1, PCTP, PDCD5, PDCL, PDE4B, PDE4DIP, PDE9A, PDGFC, PDGFRA, PDHX, PDIK1L, PDK1, PDK4, PDLIM4, PDP2, PDPN, PDZRN3, PELI1, PELI2, PELO, PES1, PEX11A, PEX11B, PEX13, PEX3, PFKFB4, PGM2, PGM2L1, PGM3, PGPEP1, PGRMC2, PHAF1, PHF11, PHF20L1, PHF23, PHLDA1, PHLDA2, PHLDB2, PIAS3, PIGV, PIK3CD, PIM1, PIM2, PIM3, PIP4P2, PIP5K1A, PITPNB, PITX1, PIWIL2, PKD1, PKDCC, PLA2G4A, PLA2G4C, PLAG1, PLAU, PLCXD1, PLD6, PLEKHA1, PLEKHA6, PLEKHF1, PLEKHH2, PLIN2, PLK2, PLK3, PLPP4, PMAIP1, PML, PNPLA8, PNRC1, PNRC2, POC5, POGK, POLB, POLD3, POLG2, POLH, POLR1B, POLR1E, POLR1G, POLR2D, POLR2G, POLR2H, POLR3A, POLR3B, POLR3D, POLR3H, POMGNT2, POMZP3, POP7, POU2F2, PPA1, PPARG, PPARGC1B, PPAT, PPFIA3, PPFIBP2, PPIL4, PPM1D, PPP1R15A, PPP1R15B, PPP1R18, PPP1R3B, PPP1R3C, PPP1R3G, PPP3CC, PPP4R2, PRDM1, PRDM10, PRDM2, PRDM8, PRICKLE1, PRKAA2, PRKAB2, PRKAG2, PRKCI, PRKD3, PRMT6, PRPF38A, PRPF39, PRR4, PRR5L, PRRT1, PRRX1, PRSS23, PRUNE1, PRX, PSEN1, PSMA6, PSMB9, PSMD11, PSME2, PSPC1, PSRC1, PSTPIP2, PTCH1, PTGER2, PTGER4, PTGES, PTGFR, PTGS2, PTP4A1, PTPN1, PTPN12, PTPRJ, PTX3, PVR, QPCT, R3HCC1L, RAB1A, RAB32, RAB33A, RAB3A, RAB7A, RAB8B, RAC1, RAD1, RALA, RALGPS1, RAP2C, RAPH1, RARRES1, RASA2, RASAL2, RASD1, RASL11B, RASSF3, RASSF5, RASSF7, RASSF8, RB1CC1, RBM20, RBM24, RBM43, RBM47, RBM7, RBMS1, RBMXL1, RCAN1, RCE1, RCHY1, RDH13, RDX, REEP5, REL, RELA, RELB, REPIN1, RERE, REV3L, RFFL, RFX5, RGS17, RGS2, RGS3, RHOB, RHOG, RIF1, RIN1, RIPK2, RIPOR2, RITA1, RND3, RNF113A, RNF144B, RNF145, RNF149, RNF166, RNF168, RNF185, RNF19A, RNF19B, RNF227, RNF34, RORA, RPP25, RPS19BP1, RREB1, RRN3, RRP9, RRS1, RSBN1L, RSPO3, RTF2, RTKN, RTL10, RTP4, RUNX1T1, RUSC1, RUSC2, S100A3, S1PR2, SALL1, SALL2, SAMD11, SAMD4A, SAMD4B, SAMTOR, SANBR, SAP130, SAT1, SCAF4, SCARA3, SCARF1, SCD, SCG2, SCHIP1, SCNN1B, SCYL2, SDC4, SDCBP, SDE2, SDHAF1, SEC24A, SELE, SEMA3C, SEPHS2, SERPINB8, SERPINE1, SERPINE2, SERTAD1, SERTAD2, SESN1, SESN2, SETDB2, SFT2D1, SGF29, SGK1, SGPP2, SH2D6, SH3BP4, SH3PXD2B, SHB, SHC4, SHROOM1, SHROOM3, SIM2, SIRT1, SIX1, SIX5, SLC11A2, SLC12A7, SLC16A1, SLC17A5, SLC19A2, SLC20A1, SLC20A2, SLC22A15, SLC25A12, SLC25A15, SLC25A28, SLC25A32, SLC25A37, SLC25A38, SLC27A4, SLC28A3, SLC2A1, SLC2A3, SLC2A6, SLC31A2, SLC35C1, SLC35D1, SLC35F2, SLC35G1, SLC35G2, SLC38A2, SLC39A14, SLC39A8, SLC43A2, SLC43A3, SLC46A1, SLC4A7, SLC67A2, SLC7A2, SLC7A5, SLCO5A1, SLF1, SLF2, SLFN11, SLFN12, SLFN5, SLITRK6, SMAD1, SMAD3, SMAD6, SMAD7, SMAD9, SMARCA5, SMARCD2, SMIM13, SMIM3, SMIM43, SMOX, SMPD2, SMS, SMYD4, SNAP47, SNAPC1, SNAPC2, SNN, SNPH, SNRPA1, SNX13, SNX18, SNX5, SOAT1, SOCS2, SOCS3, SOCS5, SOCS6, SOD2, SOX8, SP3, SPAG1, SPAG9, SPATA13, SPDL1, SPECC1, SPHK1, SPIN1, SPIN2A, SPIN4, SPOUT1, SPRY1, SPSB1, SPTLC2, SQOR, SRD5A3, SRFBP1, SRGN, SRPK1, SRSF10, SRSF11, SRSF12, SRSF5, SSPN, SSTR1, ST3GAL1, ST3GAL4, ST3GAL5, ST6GAL1, STAG2, STAMBPL1, STARD10, STARD13, STARD3NL, STARD5, STAT5A, STAT5B, STC2, STEAP2, STK17B, STK35, STK40, STON1, STOX2, STRN, STX12, SUB1, SUOX, SUSD6, SUV39H1, SWSAP1, SYDE2, SYNE1, SYT12, SYT16, TAB2, TAB3, TACC1, TACO1, TAF4B, TAF7, TANK, TAPBP, TBC1D1, TBC1D10A, TBC1D12, TBC1D22B, TBC1D2B, TBK1, TBX2, TCEANC, TCF21, TCIM, TCP1, TDP2, TEKT2, TENT4B, TENT5C, TET1, TEX10, TFAP4, TFB2M, TFPI2, TGFB2, TGFBR3, TGFBRAP1, THAP11, THAP12, THAP2, THAP7, THAP9, THBD, THEMIS2, THSD1, TICAM1, TIFA, TIGD2, TIMM44, TIPARP, TJP2, TLCD1, TLE4, TLNRD1, TLR7, TMC4, TMEFF1, TMEM131L, TMEM165, TMEM171, TMEM177, TMEM217, TMEM223, TMEM26, TMEM37, TMEM39A, TMEM63B, TMEM64, TMEM70, TMSB10, TNC, TNF, TNFAIP1, TNFAIP2, TNFAIP3, TNFAIP6, TNFAIP8, TNFRSF10B, TNFRSF11B, TNFRSF18, TNFRSF4, TNFRSF9, TNFSF15, TNFSF9, TNIP1, TNIP2, TNIP3, TNK2, TNRC18, TNRC6B, TNS2, TOB1, TOR1AIP1, TP53BP2, TP53INP1, TP53INP2, TP53RK, TPGS1, TPP2, TRABD2A, TRAF1, TRAF2, TRAF3, TRAF3IP2, TRAF4, TRAF5, TRAPPC14, TRIAP1, TRIB1, TRIB2, TRIL, TRIM13, TRIM21, TRIM25, TRIM27, TRIM35, TRIM36, TRIM45, TRIM47, TRIM56, TRIM59, TRIM62, TRIP10, TRIP12, TRPS1, TSC22D1, TSC22D3, TSFM, TSG101, TSLP, TSPAN2, TSPYL2, TTC27, TTC33, TTC39B, TTC9C, TTLL4, TUBA4A, TUBD1, TUFT1, TWIST2, TXNIP, TYRP1, TYW5, UAP1, UBA2, UBE2D3, UBE2E1, UBE2F, UBE2J2, UBE2Z, UBE4B, UBL4A, UBP1, UBQLN2, UBR1, UBR7, UCP2, UGCG, UGDH, UHMK1, ULBP3, UNG, URGCP, USP12, USP13, USP16, USP3, USP33, USP37, USP43, USP44, UTP25, UTP6, UXS1, VAC14, VCAM1, VCF1, VEPH1, VHL, VMA22, VMP1, VPS26A, VPS37A, VPS37C, WBP1L, WBP4, WDFY2, WDR25, WDR33, WDR47, WDR81, WEE1, WTAP, WWTR1, XBP1, XKR8, XKRX, XPNPEP1, XPO6, YARS2, YPEL2, YWHAG, ZBED5, ZBTB1, ZBTB10, ZBTB14, ZBTB2, ZBTB21, ZBTB22, ZBTB4, ZBTB42, ZBTB49, ZC3H11D, ZC3H12A, ZC3H12C, ZCCHC17, ZEB2, ZFAND2B, ZFAND5, ZFHX2, ZFHX4, ZFP14, ZFP36, ZFP36L1, ZFP36L2, ZFP62, ZFP64, ZFR, ZFX, ZHX2, ZKSCAN1, ZKSCAN3, ZMYND10, ZMYND19, ZNF114, ZNF133, ZNF136, ZNF14, ZNF140, ZNF141, ZNF18, ZNF2, ZNF229, ZNF239, ZNF24, ZNF251, ZNF267, ZNF280B, ZNF283, ZNF331, ZNF394, ZNF398, ZNF408, ZNF420, ZNF436, ZNF439, ZNF441, ZNF462, ZNF503, ZNF521, ZNF530, ZNF563, ZNF568, ZNF57, ZNF570, ZNF575, ZNF581, ZNF583, ZNF584, ZNF597, ZNF608, ZNF622, ZNF655, ZNF667, ZNF670, ZNF703, ZNF714, ZNF737, ZNF786, ZNF799, ZNF850, ZNF862, ZNFX1, ZP3, ZPR1, ZSCAN21, ZSCAN31, ZSWIM3, ZSWIM4, ZXDA, ZZZ3

Column: 41591_2021_1520_MOESM9_ESM.xlsx-Supplementary_Table_7-Differential_gene_expression_between_clusters_detected_in_single-cell_RNA_sequencing_within_M4_M5_high_tissues_only
Caption: expressed in inflammatory fibroblasts in comparison to other clusters (Fig. 5b and Supplementary Table **7**)  Differentially expressed genes between scRNA-seq clusters within M4/M5 groups
Genes (1313): A2M, ABCA1, ABCB1, ABCD4, ABCG1, ABHD17A, ABI3, ABL2, ABLIM1, ACAN, ACE, ACKR1, ACKR3, ACP5, ACSL5, ACTA2, ACTG2, ACTN4, ACVRL1, ADA, ADAM15, ADAM28, ADAM33, ADAMDEC1, ADAMTS1, ADAMTS12, ADAMTS2, ADAMTS6, ADAMTS8, ADAMTS9, ADAP2, ADARB1, ADCY4, ADGRF5, ADGRG1, ADGRL4, ADH1B, ADIRF, ADISSP, ADM, ADORA1, AEBP1, AFAP1L1, AFDN, AKAP12, AKR1B1, ALDH1A3, ALKAL2, ALPL, AMPD3, ANGPT1, ANGPT2, ANKRD35, ANKRD65, ANTXR1, ANTXR2, ANXA2, AOC3, APBB2, APLNR, APOC1, APOD, APOL3, APOLD1, APP, AQP1, AQP3, ARAP3, AREG, ARHGAP10, ARHGAP15, ARHGAP18, ARHGAP23, ARHGAP24, ARHGAP28, ARHGAP29, ARHGAP31, ARHGAP42, ARHGAP6, ARHGDIB, ARHGEF15, ARHGEF17, ARHGEF3, ARID5A, ARL15, ARL4A, ARPC1A, ARPC1B, ARPC5, ARPC5L, ARSI, ASPN, ASRGL1, ASS1, ATF3, ATG4A, ATOH8, ATP1A1, ATP1B3, ATP2B4, ATP8B1, AVPR1A, AXL, B3GNT2, BAALC, BAG2, BAG3, BASP1, BATF3, BCAM, BCAP31, BCL2, BCL6B, BCR, BDKRB1, BDKRB2, BDNF, BGN, BHLHE22, BICC1, BIN1, BMP4, BMP5, BMP7, BMP8A, BMPR2, BNC2, BNIP2, BPGM, BRI3, BTG1, C11orf96, C12orf75, C16orf89, C1QL1, C1QTNF1, C1QTNF12, C1QTNF4, C1R, C1S, C1orf54, C2, C3, CA12, CA4, CACNA1H, CALCRL, CALD1, CALM1, CALM2, CAMK2N1, CAPNS1, CARD10, CARD8, CASKIN2, CASP10, CAV1, CAV2, CAVIN1, CAVIN2, CAVIN3, CCDC102B, CCDC3, CCDC69, CCDC71L, CCDC80, CCDC85B, CCN3, CCN4, CCND1, CCR10, CD200, CD248, CD320, CD34, CD36, CD4, CD44, CD46, CD58, CD59, CD74, CD79B, CD82, CD9, CD93, CDA, CDC37, CDC42EP3, CDH11, CDH5, CDH6, CDKN3, CEBPB, CEBPD, CEBPG, CELF2, CEMIP2, CENPP, CERCAM, CES1, CFAP20, CFD, CFI, CFLAR, CH25H, CHCHD10, CHI3L1, CHI3L2, CHL1, CHN1, CHPF, CHRD, CHRDL2, CITED2, CITED4, CKB, CKS2, CLDN15, CLDN23, CLDN5, CLEC11A, CLEC14A, CLEC1A, CLEC3B, CLIC1, CLIC2, CLIC4, CLIC6, CLIP3, CLIP4, CLMN, CLMP, CMIP, CMTM8, CNDP2, CNN1, CNTN4, CNTNAP3B, COL12A1, COL13A1, COL14A1, COL15A1, COL16A1, COL18A1, COL1A1, COL1A2, COL3A1, COL4A1, COL4A2, COL4A5, COL5A1, COL5A2, COL6A1, COL6A2, COL6A3, COL7A1, COTL1, COX4I2, COXFA4L2, COXFA4L3, CP, CPED1, CPLX1, CPM, CPNE2, CPQ, CPXM1, CREB3L1, CRIM1, CRIP1, CRIP2, CRISPLD2, CRYAB, CSF2RB, CSPG4, CSRNP3, CSRP1, CSRP2, CSTB, CTHRC1, CTNNA1, CTNNAL1, CTSC, CTSH, CTSK, CXCL12, CXCL14, CXCL5, CXCR4, CYBRD1, CYGB, CYP7B1, CYSLTR1, CYSTM1, CYTH1, CYYR1, DACT1, DCBLD1, DCHS1, DCN, DDR2, DENND11, DENND2B, DGKZ, DHH, DIAPH1, DIO2, DIPK2B, DISC1, DKK3, DLG3, DLL1, DLL4, DMD, DMKN, DOC2B, DOCK4, DOCK6, DOCK9, DPP4, DSE, DSTN, DTX3, DTX4, DUSP14, DUSP23, DUSP6, DYSF, DZIP1, EBF1, ECE1, ECM1, ECM2, ECRG4, ECSCR, EDIL3, EDN1, EDNRA, EDNRB, EEIG2, EFEMP1, EFEMP2, EFHD1, EFNA1, EFNB2, EFNB3, EFS, EGFL6, EGFL7, EGFLAM, EGFR, EGR2, EHD2, EHD4, ELF1, ELK3, ELMO1, ELOVL4, EMCN, EMID1, EMILIN1, EMP1, EMP3, ENAH, ENC1, ENG, ENPP2, ENTPD1, EPB41L2, EPB41L4A, EPDR1, EPHA3, EPHB4, EPHB6, EPS8, EPSTI1, ERG, ERRFI1, ESAM, ETS1, EVA1A, EVA1C, EXOC3L2, EXOC6, F10, F11R, F2RL3, F3, FABP5, FAM107A, FAM110B, FAM110D, FAM162B, FAM167B, FAM171A1, FAM171B, FAM20A, FAM20C, FAM219A, FAM241A, FAM43A, FAP, FAS, FAT1, FBLIM1, FBLN1, FBLN5, FBN2, FBXO17, FCMR, FCN3, FDCSP, FDPS, FES, FEZ2, FGD5, FGF10, FGF2, FGF7, FGFR4, FHL1, FHL2, FIBIN, FIGN, FILIP1L, FKBP10, FKBP1A, FLI1, FLNA, FLNB, FLT1, FMNL1, FMNL3, FMO3, FMOD, FNDC1, FOXF1, FOXF2, FOXL1, FOXS1, FRMD4B, FRY, FRYL, FRZB, FSCN1, FSTL3, FTH1, FXYD5, FZD10, FZD4, FZD6, FZD7, GABRA2, GADD45G, GALNT15, GALNT18, GARRE1, GAS1, GAS6, GASK1B, GATA2, GBGT1, GDF15, GDNF, GEM, GFPT2, GGT5, GGT7, GIMAP1, GIMAP4, GIMAP6, GIMAP7, GIMAP8, GJA1, GJA4, GJA5, GLI1, GLI2, GLI3, GLIPR1, GLIPR2, GLIS1, GMFG, GNAI2, GNG11, GPAT2, GPC1, GPC4, GPC6, GPR176, GPR20, GPR4, GPRC5A, GPRC5B, GPX3, GRAMD2B, GRB10, GRID1, GRIP2, GSN, GSTM3, GSTM5, GUCY1A1, GUCY1B1, H2AJ, HAAO, HACD4, HAPLN1, HAS1, HAS2, HBEGF, HCAR2, HCFC1R1, HCK, HDAC7, HECW2, HEG1, HEPH, HES1, HES4, HEY1, HEY2, HGF, HHEX, HHIP, HIC1, HIGD1B, HIVEP3, HLA-DMA, HLA-DMB, HLA-DPA1, HLA-DPB1, HLA-DQB1, HLA-DRA, HLA-DRB1, HLA-E, HNMT, HOPX, HOXB4, HOXB7, HOXD9, HPCAL1, HRH2, HS3ST3A1, HS3ST3B1, HSD11B1, HSD17B2, HSD17B6, HSPA12B, HSPA8, HSPB2, HSPG2, HTRA3, HYAL1, HYAL2, ICA1, ICAM2, ID1, ID2, ID4, IER2, IFI27, IFI27L2, IFI44L, IFIT2, IFIT3, IGDCC4, IGFBP3, IGFBP6, IL10, IL17B, IL34, IL7R, INAFM1, INHBA, INMT, INPP1, INPP4B, INPP5K, INSC, INSIG1, INSR, INTS6, IPO11, IRAG1, IRS1, ISL2, ISLR, ISOC1, ISYNA1, ITGA1, ITGA5, ITGA6, ITGA7, ITGA9, ITGB4, ITGB8, ITM2A, ITM2B, ITM2C, ITPRID2, IVNS1ABP, JAG1, JAG2, JAKMIP3, JAM2, JCAD, JUNB, JUP, KANK2, KBTBD2, KCNE4, KCNJ8, KCNMB1, KCNN3, KCNS3, KCTD12, KDR, KHDRBS3, KIAA0040, KIAA1671, KIRREL1, KLF7, KLHDC8B, KLHL23, KLRK1, KPNA2, KREMEN1, LAMA2, LAMB3, LAMC3, LBH, LDB2, LEPR, LGALS1, LGALS3BP, LGALS9, LGI4, LHFPL6, LIMCH1, LIMS2, LIN7A, LIPA, LMCD1, LMO2, LMO4, LMOD1, LOXL1, LOXL2, LOXL4, LPAR1, LPAR6, LPCAT2, LPP, LRP1, LRP4, LRRC32, LRRC8A, LRRC8C, LSAMP, LSP1, LSR, LTBP2, LTBP4, LUM, LURAP1L, LUZP1, LYL1, LYSMD2, MAB21L2, MACROH2A2, MADCAM1, MAF, MAGI1, MALL, MAMDC2, MANSC1, MAP1A, MAP1B, MAP3K11, MAP3K20, MAP3K5, MAP3K7CL, MAP9, MAPK11, MAPRE2, MARCHF3, MARCKS, MARCKSL1, MASP1, MAST4, MATN2, MBOAT1, MCAM, MCF2L, MCL1, MCTP1, MCTP2, MCUB, ME3, MECOM, MEDAG, MEF2A, MEF2C, MEIS1, MEIS3, MEOX1, MEST, MFAP2, MFAP4, MFAP5, MFGE8, MFSD6, MGAT4A, MGLL, MGP, MGST1, MGST2, MICAL2, MIER2, MLEC, MME, MMP1, MMP11, MMP13, MMP14, MMP15, MMP19, MMP2, MMP3, MMP9, MMRN2, MOB2, MOCS1, MOXD1, MPZL2, MRC2, MRGPRF, MRPL17, MRPL33, MRPS24, MRTFB, MSC, MSN, MT1A, MT1E, MT1F, MT1M, MT2A, MTHFD2, MTUS1, MUC12, MUSK, MXRA5, MXRA8, MYBBP1A, MYCT1, MYH11, MYL12A, MYL12B, MYL9, MYLK, MYO1B, MYOCD, NAA38, NBL1, NBPF14, NCAM1, NDN, NDRG1, NDRG2, NDST1, NDUFA12, NECAB1, NECTIN3, NEDD9, NEGR1, NEO1, NES, NET1, NEURL1B, NEXN, NFASC, NFATC4, NFIB, NFKBIA, NFKBIZ, NHERF2, NLGN4X, NMI, NNMT, NOL4L, NOS3, NOSTRIN, NOTCH1, NOTCH2, NOTCH3, NOTCH4, NOVA1, NOVA2, NPDC1, NPNT, NQO1, NR2F1, NR2F2, NR4A2, NR4A3, NR5A2, NRG1, NRGN, NRIP2, NRP1, NSG1, NTF3, NTN4, NTRK2, NUAK1, NUDT11, NUDT14, NUDT4, NUPR1, OAZ2, OAZ3, OCIAD2, OGN, OLFM2, OLFML1, OLFML2B, OLFML3, ORAI1, OSR2, OSTF1, P2RY6, P3H2, P3H3, PACSIN3, PAG1, PAK1, PALLD, PALM2AKAP2, PALMD, PAMR1, PAPPA, PARD3, PARM1, PARP8, PARVB, PASK, PCBP3, PCDH1, PCDH12, PCDH17, PCDH18, PCDH7, PCOLCE, PDCD4, PDE1A, PDE1C, PDE3A, PDE4B, PDE4D, PDE4DIP, PDE5A, PDGFA, PDGFB, PDGFC, PDGFD, PDGFRA, PDGFRB, PDK4, PDLIM1, PDLIM4, PDLIM5, PDPN, PDZRN3, PEA15, PECAM1, PELI1, PELO, PFN2, PGF, PGM2, PHLDA1, PHLDA2, PHYHD1, PICALM, PID1, PIK3C2A, PIK3C2B, PIK3R3, PIM3, PIP4P2, PIP5K1B, PITPNC1, PITX1, PKDCC, PKN3, PKP4, PLA1A, PLA2G4A, PLAAT3, PLAC9, PLAGL1, PLAT, PLAU, PLBD1, PLCB1, PLCG2, PLEKHA1, PLEKHA4, PLEKHA5, PLEKHG1, PLEKHH2, PLN, PLOD2, PLPP3, PLPPR4, PLSCR1, PLTP, PLVAP, PLXDC1, PLXNA2, PLXND1, PMM1, PNP, PODXL, POMP, POPDC2, POSTN, PPARGC1A, PPFIA3, PPIF, PPM1F, PPP1R12A, PPP1R12B, PPP1R13B, PPP2R2A, PRCP, PRDM8, PREX1, PREX2, PRKAR1B, PRKAR2B, PRKCH, PRKD2, PRKG1, PRNP, PROCR, PRR16, PRRX1, PRRX2, PRSS23, PRTFDC1, PSD3, PTAFR, PTCH1, PTGDS, PTGER2, PTGER4, PTGFR, PTGIR, PTGS1, PTGS2, PTK2, PTN, PTP4A3, PTPN13, PTPRB, PTPRN2, PTX3, PXN, QPRT, RAB11A, RAB13, RAB34, RAB7B, RAC1, RAI14, RAI2, RALB, RALGAPA2, RALGPS2, RAMP2, RAMP3, RAPGEF1, RAPGEF3, RAPGEF4, RAPGEF5, RARRES2, RASA4, RASD1, RASGEF1B, RASGRF2, RASGRP2, RASGRP3, RASIP1, RASL11A, RASL12, RASSF9, RB1, RBMS3, RBP1, RBP7, RCAN2, RCN3, RCSD1, RDH10, RDX, RELL1, REM1, RERG, RFLNB, RGCC, RGL2, RGS10, RGS16, RGS2, RGS3, RGS4, RGS5, RHOBTB3, RHOJ, RHOQ, RIN2, RIPOR1, RIPOR3, RNASE1, RND1, RND3, RNF125, RNF24, ROBO4, ROR2, RRAD, RSU1, RUNX1, RUNX2, RUVBL1, S100A13, S100A16, S100A4, S1PR1, S1PR2, SALL1, SAMD11, SASH1, SAV1, SBSN, SCARA3, SCARF1, SCPEP1, SCRN1, SDC2, SDC4, SDCBP, SDK1, SEC11C, SEC14L1, SEC14L6, SELE, SELENOM, SELENOW, SELP, SEMA3A, SEMA3F, SEMA4D, SEMA5A, SEMA6B, SEPTIN11, SEPTIN4, SEPTIN6, SERP2, SERPINE1, SERPINE2, SERPINF1, SERPING1, SERPINI1, SGCA, SGCD, SGCE, SGIP1, SH2B2, SH2B3, SH2D3C, SH3BGRL2, SH3BGRL3, SH3TC1, SHE, SHROOM4, SIPA1L2, SLC14A1, SLC16A14, SLC16A3, SLC1A6, SLC24A3, SLC25A4, SLC29A1, SLC35B2, SLC35G2, SLC39A14, SLC39A6, SLC39A8, SLC44A2, SLC44A3, SLC48A1, SLC6A1, SLC6A6, SLC9A9, SLCO2A1, SLCO3A1, SLFN5, SLIT2, SLIT3, SMAD1, SMAD6, SMAGP, SMARCD3, SMIM3, SMOC1, SMOC2, SMPDL3A, SMTN, SMURF2, SNAI1, SNAI2, SNAP23, SNCG, SNRK, SNTA1, SNTB2, SNX10, SNX3, SOBP, SOCS1, SOCS2, SOCS3, SOD2, SOD3, SORBS1, SORBS2, SORCS2, SOS1, SOSTDC1, SOX18, SOX6, SOX7, SPARCL1, SPATS2L, SPNS2, SPON1, SPON2, SPP1, SPRY1, SPTBN1, SRC, SRGN, SRP14, SRPX2, SSBP2, SSC5D, SSPN, ST6GAL1, ST8SIA4, STAB1, STARD8, STC2, STEAP1, STEAP2, STEAP4, STING1, STMN1, STOM, SULF2, SVIP, SWAP70, SYCE1L, SYDE1, SYNE2, SYNGR1, SYNM, SYNPO, SYNPO2, TAFA1, TAGLN, TAMALIN, TAOK2, TBC1D1, TBC1D15, TBC1D4, TBCD, TBX2, TBXA2R, TBXAS1, TCEAL7, TCF21, TCF4, TCN2, TDO2, TEAD3, TEAD4, TEK, TENM3, TENT5A, TESC, TFPI, TFPI2, TGFB1I1, TGFB2, TGFB3, TGFBI, TGFBR2, THBD, THBS1, THEM6, THSD7A, THY1, TIE1, TIMMDC1, TIMP1, TIMP2, TINAGL1, TLCD1, TLNRD1, TM4SF1, TM4SF18, TMCC3, TMEM108, TMEM119, TMEM132A, TMEM140, TMEM158, TMEM176A, TMEM176B, TMEM200C, TMEM204, TMEM255B, TMEM273, TMEM38B, TMEM88, TMEM98, TMSB10, TMSB15A, TMTC2, TNC, TNFAIP1, TNFRSF12A, TNFRSF21, TNFRSF4, TNFSF10, TNFSF13B, TNFSF15, TNIK, TP53I13, TPD52L1, TPM1, TPM2, TPM3, TPPP3, TREM1, TRIOBP, TRIP6, TRPA1, TRPC6, TSHZ2, TSPAN11, TSPAN12, TSPAN13, TSPAN15, TSPAN18, TSPAN33, TSPAN7, TUBA4A, TUT1, TWIST1, TWIST2, TXNIP, TYMP, UACA, UBE2F, UBE2J1, UNC5C, UPP1, USHBP1, UST, UTRN, VAMP5, VASH1, VASN, VCAN, VCL, VEGFC, VSIR, VSTM4, VWA1, VWF, WFDC1, WNT2, WNT2B, WNT4, WNT5A, WNT5B, WWTR1, YAP1, YES1, YWHAB, YWHAH, ZCCHC24, ZEB2, ZFHX3, ZFP36, ZNF385D, ZNF703
